Gene lists read by software from the paper's tables and supplementary files (Rummagene). Names were converted to human gene symbols, whatever the organism studied; row order is not kept.

Genes (10): KIF20A, CD44, FBP1, PLOD2, ANKZF1, NDST3, VCAN, CHST6, IDUA, HS6ST2
Column: 12885_2021_Article_8111.nxml--gene; 12885_2021_Article_8111.nxml--id
Caption: (P = 0.030), stage (P = 0.036) and staged T (P = 0.042) (Table **5**)  Clinical correlation analysis between 10 prognostic GRGs, riskscore and clinical featuresANKZF1CD44CHST6HS6ST2IDUAKIF20ANDST3PLOD2VCANFBP1riskScore

Paper: PMC8034085
